Paper: PMC4551321 (part 2 of 3)
Source: Rummagene, which extracts columns of genes from supplementary tables. Genes are given as human symbols even where the study used another organism, and not in the table's order.

Column: supp_E15-04-0245v1_mc-E15-04-0245-s02.xlsx-means_SE-gene_names_2; supp_E15-04-0245v1_mc-E15-04-0245-s02.xlsx-for_plots-gene_names
Caption: Supplemental Materials
Genes (27): PLOD2 GRN FKBP1A IGF2R M6PR NEU1 AP1S1 GGA2 HEXA CTSB PSAP GLB1 CTSA AP1S2 AP1M1 AP1AR AP1G2 CTSZ PLBD2 GNS CTSD HEXB AP1G1 SORT1 CTSL AP1B1 DNASE2

Column: supp_E15-04-0245v1_mc-E15-04-0245-s02.xlsx-gadkin_KS-gene_names
Caption: Supplemental Materials
Genes (1349): BAG3 RUVBL1 VAT1 SEC23IP AIMP2 RPL31 XRCC5 PRPS1 DTNBP1 RPS18 LDHA STAT3 UBE2V2 PTPRJ RPS6 HARS1 GART PLXNB2 GRIPAP1 MCM6 STX7 RABGAP1 VPS4B OTUD6B LRRC47 EIF5 MYH9 KIAA2013 PLBD2 ZDHHC5 REPS1 RPS16 SKIC3 ATP13A3 YWHAG GAPDH HSPA4 RPL13 NAA25 MET NUP160 TTI1 TMEM50A EEF1E1 GBF1 RCC2 RPS24 CMIP GNAI1 GNAI2 DNM2 STX16 TFRC GNAQ MYO5A RPL3 PPP6R1 NLE1 PLXNA1 ECPAS ALDH3B1 PRKAR2A ANTXR1 RIOK2 SLC35F6 SEC31A RPL8 RPL14 CD70 RPL18A RAB3GAP1 SCAMP1 DNAJC6 ANXA5 NOTCH2 MYH14 WDR26 STBD1 KPNA2 SERBP1 EIF1AX HNRNPU MYL12B ACTB PACSIN3 GEMIN8 VAMP7 NIBAN2 CCT5 AP4B1 AGL PRKCD CTSA RAB6A TRAPPC3 SPNS1 MTMR9 CTTN MELTF TMEM106B GNS RAP1B PHKB EEF1B2 EPS15L1 RPL27A PKN2 RPL9 YIPF5 PEG10 IGF2BP1 ACTR1B AP2M1 HPD DDR1 DNAAF5 RPL11 VCPIP1 NECTIN2 IST1 RBX1 RAB5A SEMA4B SWAP70 ZYX DNAJC13 ALDH16A1 AP2B1 JAK1 CD81 MDH1 PALM ILK ZC3H15 RAB4A EIF2D TJP2 TSPAN13 FTH1 FLNA BIN1 STX17 CAP2 DHX36 PACC1 PSMB1 PRKACA LARS1 SLC39A1 RAC1 AP1S1 SLC4A2 CROCC GPRC5A GOLM1 MAP4 NCKAP1 AFG2A ATP2B1 GRN SLC38A1 RFC4 RACK1 CLCN3 RABAC1 TXNDC9 NUP155 RAB18 AP3S1 CACYBP HSP90B1 PRMT1 PTTG1IP PLEKHH3 TOLLIP PDHA1 SRPK1 HGS UBR4 RAB23 CLCN7 AHCYL1 RAB2A ARHGEF2 AGFG1 GLG1 TMEM179B FIG4 GYG1 BAIAP2L1 CUL4A L1CAM HK2 AARS1 SLC27A2 CXADR CYRIB IGSF8 ABL2 ANXA11 PLPP3 ACTG1 LMBRD2 OSBPL9 NHERF2 TM7SF3 WASHC5 FNBP1L SLC12A2 KIF5B AAK1 TGOLN2 DDX20 CD109 TRIM47 POLA1 LNPEP TRIM25 EIF3D RPL7 CD46 RPL36A SNAP23 YBX3 FAU DNASE2 RBBP4 DDR2 VDAC2 TTYH3 TELO2 PCDH7 ARCN1 SLC35B2 ITGB5 NMD3 CAPZB PATL1 DAP UPF1 BLOC1S5 SLCO4A1 PDCD6IP RPL36 UBE3A SNRPD3 RUFY1 PRPSAP1 CALR PIK3C2A MAPK1 SPHK1 TMEM237 DMD RPL12 GNA13 RPLP1 SORT1 PSMB4 KRT18 RPL28 RPL10A RPS9 IQGAP1 PLA2G4A NAP1L1 CLTCL1 PTPRS MYADM ARFGEF1 TEPSIN ATXN10 SERPINH1 M6PR LMNA STX4 F8A1 DUSP12 AP4S1 PCBP1 MCM7 CAVIN3 EEF2 EPRS1 CRYZ BSG PPM1H GGA1 SLC2A1 GEMIN4 DDX3X TPD52L1 RPL35A OSBP YIPF6 CCNB1 NCAPD2 MYL6 BUB3 NAPA NAP1L4 EIF3M ACLY CTSD TUBB6 IFRD2 PSMD5 STX6 PSMD11 DLG1 ARFIP2 PSEN2 CAP1 GTPBP4 UBQLN1 SNRPB RTN4RL2 CAV1 CPNE8 SLC7A1 ATP6V1G1 CNNM3 NPLOC4 GAK ZDHHC20 CCDC124 EIF3E CYSTM1 RPL5 TPP2 PPT1 SNX4 FERMT2 NDFIP2 YARS1 VPS33B URI1 TMED9 PRDX6 KLC2 GAPVD1 ANAPC1 LSR STX12 ITGA3 KLHL12 AAAS PYM1 EEF1A1 CD320 RAB43 PSMD2 OGT ZWILCH STAMBPL1 PRDX1 TRIM3 ARHGEF10 MAGOHB SH3GL1 LGALS1 TRAPPC13 TOM1 SHC1 KRAS COPB2 KCMF1 LTN1 RPL21 GSK3B ICAM1 ATP11C RPL18 HSPD1 SLK ATP2A2 CAND1 DDX1 EIF3K ATL2 SCARB2 RAB4B GEMIN7 CTNND1 HLA-A ROCK2 FBXL18 PPP5C PYGB DENND4A EIF5B ACTR1A RPN1 KIRREL1 XRCC6 KPNA1 NHERF1 PTPN11 LARP1 OSBPL11 EIF3G IGF2BP3 TMEM87A CNP SYNGR3 PKP2 UBE2V1 SEC24C BAG2 STRAP BCAM RPL30 BAIAP2 RPS10 EIF3C FARSA IGF1R NUP188 EIF2B2 RTCB PSMD6 DENR BORCS6 TRAPPC9 VPS26B SPART DAGLB AP4E1 EIF2S2 RHOA ALDOA PKP3 NME1-NME2 PPP2R2A PEBP1 PSMA2 PSMA1 SEC16A DDX19A PSMA3 CALU RUSC2 EEF1D AP1B1 PSMC3 SLC20A1 RANBP10 RAB9A FARSB CUL3 PRMT3 KPNB1 MPZL1 WWP2 PCBP2 PSMB6 SLC30A7 SYNCRIP RPL38 CCDC50 PSMD1 SLC1A5 ITGA1 PLIN3 AVL9 VAC14 PPP1CA ATP1A1 RPS28 ARF1 LRRC57 HNRNPA1 PRMT5 VCP RIOK1 CDC42 ARHGAP1 DARS1 TPRG1L MARCKSL1 NT5E CD9 SMN1 BLTP3A EIF2S3 NEMF TOMM34 DAG1 CSNK2B ABCF2 TCEA1 LSS NAGPA C17orf75 SUMO3 ACP2 HPS6 NBR1 COPS5 TXNL1 TKT PFKL ATIC PIK3R4 DHX15 RAB3GAP2 ARFGEF2 NEU1 SFT2D2 HLA-C SLC35A2 TM9SF4 STOM TSR1 ADGRG2 MCAM DCTN4 KEAP1 ATP6V0D1 IGF2BP2 STUB1 AP3S2 PI4K2A APEX1 CPT1A VPS35 DHX9 MAP7 H2BC18 BACE2 TRAPPC5 DPYSL2 PLP2 ESYT1 CARS1 NUDC PCDH17 ATP6V0A1 TBC1D5 DNM1L FNBP1 SMC2 TLN1 RAP2B MAP7D1 PPFIBP1 IGSF3 LIFR ARHGAP17 DDAH1 PSMD4 CDC50A SLC30A1 ATP9A MAN2A1 EPHB4 CSNK2A1 RPL22 VAMP4 USP8 FEN1 FMNL2 PI4K2B VIPAS39 SNX5 BYSL TUBA1B AP1M1 IGF2R TNPO1 WDR11 PSMC4 HNRNPA2B1 SKIC2 IRS2 PLD3 BASP1 CDC27 PSMA4 RPL13A SYNJ1 PGK1 IPO7 YWHAE CLN3 PPP1CC NAMPT CUX1 RRM1 ROR1 CD63 HSPA8 GOSR1 TPD52L2 NRAS BTF3 MIF PDCD6 BUD31 PLCD3 IPO9 SBDS ATP1B3 GDAP2 KLC1 RAN COPG1 RPL7A ATP11A NPTN NAA10 CDK1 DYNC1LI2 RAB32 COPZ1 AXL ATP1B1 NANS PLOD2 EIF4G2 TSG101 THUMPD1 PIP4K2A FSCN1 FERMT1 G6PD EIF4A1 C5orf15 DNPEP ZNRF2 MYO1C MTOR ROCK1 PPP2R1A SLC2A3 CDC23 GLB1 PAICS CAST LSM14A RPS15 VAMP3 BMPR1A SYNE1 ATL3 F11R ZNF622 ILF3 COPS3 SNX6 RPL37A METAP2 RPS26 ATP2C1 ZSWIM8 SEC24A SLC16A1 EDIL3 COPA RPL35 GNA11 SMC4 ARF5 NDC80 RPS25 SLC16A3 RPTOR NAPG PPP1CB CD55 CAD SNX1 EPM2A PRDX2 RTN4 PLD1 GPS1 ITGAV H4C1 RANBP9 HTATIP2 GNE ST13 IPO5 HSPA6 TUBB RUFY2 ARL6IP1 RAB5B RAD23B PABPC4 ATP6V1A SLC19A1 VDAC1 ARFIP1 NHSL3 SNX17 MRC2 TUFM BAG6 RFC5 HINT3 RAB5C TAOK1 PSMD12 TGFBR1 SFN DSTN COPG2 GPR107 PHKG2 SEC23A EIF2B1 SCAMP4 RPA1 CPD SLC46A1 GNL1 PGAM1 ANAPC7 PTMA TSPAN3 CTSZ TWF1 AP3M1 WBP2 RPL23 EIF2A LAMTOR1 PAAF1 RUVBL2 EIF2S1 KIAA0930 CCT8 HSP90AB1 H2AC4 NPR1 RPL17 PRPSAP2 RAP1A GBA1 DDX17 CDC37 RAB10 RPS20 WASF2 RAB35 ITM2B RRAS2 RPS27 ZW10 PSMD3 IPO4 ADAM15 TCP1 OSBPL10 COPB1 PAPSS1 MARVELD1 PA2G4 LRP8 PARP4 BST2 RPS23 SLC44A2 STXBP2 HNRNPR SCARB1 PSMB2 TMED1 PSMB5 MVP DNAJB4 RPS29 GOLPH3 PDHB NAA15 RPS6KA3 ANAPC5 MCM3 CSNK1A1 GEMIN2 OCRL STAT1 EIF3J SYPL1 EIF4A3 MTMR6 SNRPD2 RPL4 STIP1 RPL24 MPP7 AFTPH FLOT1 DCTN2 ZC3HAV1 IMPDH2 CSRP1 SPAG5 WARS1 TTN GOLGA7 PDAP1 EIF2AK2 HIP1R RABGEF1 PITHD1 RPL19 RPS21 RAB13 NPC1 FMNL1 DENND4C PYCR3 RAB12 IARS1 VTA1 PSMD13 DIAPH1 PRKAR1A PELP1 PSMA7 RPL10 CPNE3 AP3D1 EEF1G CYFIP1 ARMC8 MCM4 MFSD1 MYOF OASL SRGAP2 DYNC1I2 DNAJB1 VAMP2 SF3B3 PTP4A1 RIOK3 AP1G1 FKBP3 EHD1 PSME4 PSAP PSME2 PACSIN2 HMGB1 UBE2N SLC29A2 KLHL13 PRPS2 HEXA PTPN23 EIF3A ARF4 SLC12A4 ERGIC1 EBF2 UBE2M PABPC1 PDCD4 LAMP2 RPS12 PVR PSMD7 ANXA1 ELP1 ROR2 LRRC8A AGTRAP EEFSEC AP2A1 DNAJA2 IL6ST CCN1 TPBG TRAPPC8 RHOF CTNNA1 RPL23A PUM1 TRAPPC11 NAA50 ITGA11 RPL26 RPS13 PRRC1 SPECC1 SERINC1 FKBP4 ACAP2 USP43 LGR4 AP2A2 ITGA6 NME1 CBS KNTC1 WRNIP1 NMT1 GYS1 MAP3K21 PLSCR1 YBX1 PICALM LTV1 RAB1B RHOB PSMA6 C8orf33 VTI1A STXBP1 INF2 CHORDC1 EIF5A HOMER3 LDLRAP1 EIF4G1 PARD3 TM9SF2 COPS4 NACA HSPH1 RPL27 COPS8 POLR2B MME MCM2 AKAP13 YWHAB EIF6 PTGFRN WDR77 EIF4B TCF25 BLOC1S1 PSMB3 USP14 PDIA4 RPL15 SNX3 RCN1 ZNRD2 USP16 POR PSEN1 EIF3B LUC7L2 HSPB1 PPP1R3D TSR3 VARS1 BZW1 CDC16 PDIA3 PHKA2 CCDC6 STXBP3 LYPD3 KIDINS220 RAB8A EIF3L GET4 GSPT1 PYGL DIP2B PGM1 LRP10 FYN PSMB9 NUCLEOLIN B2M APOL2 EFTUD2 TMBIM1 LMAN2 DYNC1LI1 UNC45A TBC1D4 GAA PRKAA1 HSP90AA1 ELP3 PRKD2 FLOT2 ANAPC10 UBE3C SEC24D CFL1 ANXA4 GFPT1 TBC1D23 NDFIP1 PHKA1 GNAS TRIP10 MCM5 RANGAP1 VPS26A BROX RPL34 IMPDH1 VPS45 HSPA1B CUL1 UGP2 SNAP29 CHMP2A DNAJA1 CLASP1 DNAAF10 EIF3I PSMG2 PSMG1 TMF1 NCAPG SURF4 DNAJC2 FAM120A IPO8 NEDD4 RPS14 ATP6V1B2 PSMB7 VAV2 RPLP2 ABCF1 USP15 BLOC1S3 KLC4 USP9X DNAJC7 PTP4A2 HIP1 DSG2 RPS17 SNX27 MKLN1 STX10 AP3B1 RARS1 ANKRD27 MARCKS CCT4 GNAI3 LLGL2 SLC3A2 SNAPIN PCYT1A ELP2 CLIC1 TMED10 RAB34 RDX CCT3 ADAM10 CD47 TFG AIMP1 RPL29 P4HB FAM91A1 EML4 PIK3C2B SNRNP70 TRAPPC10 HDLBP STX8 CAPZA1 SDCBP DNAJC21 TSPAN31 PSMC2 LAPTM4A NUMB ZNF706 EGFR PSMA5 POLD1 ITGA5 AFG2B PNO1 ITGB1 TPI1 ARL8B RALA PTPN9 VPS4A YWHAQ RPS19 PPIA CLTA RALB AGO2 TPD52 RPS27A RPAP3 CSNK2A2 TMEM131L RHOC SQSTM1 TARS1 MTHFD1 HEXB AP1G2 TNK2 RPS4X TMEM165 SNRPF ACSL3 ANXA2 SNX30 IFITM3 STK26 TAGLN2 TNFAIP2 TARBP1 NARS1 SND1 ARFGAP1 LASP1 GTPBP1 LEPROT KIF13A NEDD1 HNRNPC RUSC1 PLCB3 CPNE2 OLA1 ITGA2 PARVA NPC2 PRSS56 SNX2 VLDLR MAPK3 MAP4K4 GPI CD44 EHD2 DLAT UBQLN4 ITCH SEC23B CLTB CSE1L VTI1B SLC38A2 HNRNPK ABCC5 GALNT6 TNFRSF10B FKBP1A RPS15A RPS7 ABCE1 CLTC GALNT2 TRIM27 NAA16 SCRIB ARRDC1 ANXA6 CTSL ATP6V1C1 VAMP8 ERP44 EIF2B4 STK10 POLR2E EIF2B5 RHOG EIF3H UGDH SPRY4 WDR44 HSPA5 SNX9 DDX6 LANCL1 FER ACADVL TUBB4B UCHL5 SEC13 WLS EPB41L2 ARHGEF28 SH3PXD2A GFPT2 GNB1 LDLR AP1S2 DPP9 CRIP2 CSDE1 PHGDH LEPROTL1 YWHAH MAPRE1 MYO1E TM9SF3 PPIB LRATD2 CCT7 SCAMP3 RPS8 DDB1 GNB2 UPP1 DNAJC8 PFKP RAB1A GGA2 GNG12 NCOA4 VCL RPL32 RPS3 ANAPC4 RPL6 BLOC1S2 RAB7A TMEM63B LDHB TMEM63A ABI1 SYNGR2 PLS3 ACSL4 LRRC40 GNPNAT1 ITFG1 ATP6V0A2 EPHA2 SEC22B YES1 RPLP0 CTSB RAB21 RPS3A PPAT ALPP PSMC6 CPS1 LIN7C CCT6A SH3GLB1 ENO1 FASN MTREX GANAB ATP2B4 PSMD14 EZR GEMIN5 MID1 LAMP1 MSN BLOC1S4 CDC123 PRKD3 TAOK3 TRAPPC12 H3C1 SLC7A5 SLC38A7 ATG9A NOB1 PSMD8 FAM234B SLC29A1 ADRM1 EDF1 AP4M1 SLC11A2 SUB1 FAM3C GDI2 AHCY TUT7 USP7 PDCD10 MYL3 LMAN1 PIP4P1 NCSTN RPS5 HFE NSF EHD4 CTPS1 LYN YWHAZ CAVIN1 VPS29 KARS1 ADAM9 VANGL1 AP2S1 PODXL PPP1R3C RNF149 ABCG2 SLC43A3 CHMP4B NCAPH RNF13 PFKM DCTN1 PTPRF CCT2 CLIP1 CDK2 MOV10 RAB11B JUP NIBAN1 AMPD2 EIF3F RPS11 VASN CDC42BPB PSMC5 PKM SCAMP2 PSMC1 RPSA LGALS3BP ANKZF1 PSME1 RAB14 FOLR1 PAPSS2 SLC1A4 CD151 SLC39A14 GNB4 QSOX2 IVNS1ABP ASS1 MYO1B ANO6 SEC24B CRIM1 RPS2 DRG1

Column: supp_E15-04-0245v1_mc-E15-04-0245-s02.xlsx-gadkin_KS-Unnamed_6; supp_E15-04-0245v1_mc-E15-04-0245-s02.xlsx-epsinR_KS-Unnamed_4; supp_E15-04-0245v1_mc-E15-04-0245-s02.xlsx-remove_Mito_contam-Unnamed_19
Caption: Supplemental Materials
Genes (12): MCM3 MCM7 MCM5 HNRNPA1 MCM4 HNRNPK HNRNPC HNRNPR MCM2 HNRNPU HNRNPA2B1 MCM6

Column: supp_E15-04-0245v1_mc-E15-04-0245-s02.xlsx-epsinR_KS-gene_names
Caption: Supplemental Materials
Genes (1350): CRIM1 B4GALT1 CFL1 RPL8 PSMC6 SNRPF CDC123 RPL5 GNB4 TMEM179B RPS17 PRKAR2A PPP1CC HIP1 VCP PPIA RPL26 LRRC40 SUMO3 RAB2A FLOT1 AIMP2 SLC16A1 HFE MYH14 SPECC1 HPD GEMIN2 GNL1 PRRC1 DNAJC13 POLR2E CD44 HIP1R STK26 UBR4 ACLY BLOC1S3 RAP1A ZDHHC20 PATL1 RAB11B MAGOHB KLC1 PRKD3 TCEA1 BSG ACTB YBX1 RPS15A ELP1 LRP8 SLC20A1 SNRNP70 HMGB1 NPTN ARHGAP1 TRIM27 SLCO4A1 ILF3 HNRNPA1 ATP1A1 SEC16A CCDC124 RRAS2 LASP1 ANXA1 ARFGAP1 PYM1 PSME2 MYO5A RAB5B SF3B3 EML4 CNP NAMPT NARS1 EIF2B2 PLD3 JAK1 PLP2 PSMG1 PACSIN3 VPS4A RPL35A PEBP1 PRDX6 PSEN2 EPB41L2 CAND1 BAG3 ITM2B RPS11 NUP160 PPP1CA BASP1 ATP6V1A HNRNPR HNRNPU STAT3 MTMR6 PGK1 AP1B1 MYO1B ZNRF2 FLNA EEFSEC NIBAN1 RPL12 GEMIN5 SLC38A2 RCC2 ARHGAP17 KLC4 DLG1 LIN7C PSMB9 PSMB6 DNM1L NCAPG AP3S2 RDX UCHL5 CCN1 MKLN1 BORCS6 HNRNPC SCAMP1 DNAJA2 BLOC1S1 CUX1 MSN TMF1 VAV2 SH3PXD2A RPL27 HSPD1 MTMR9 BCAM DCTN2 AVL9 IARS1 MYADM PSMB2 SCAMP2 MYO1E HPS6 CDC23 CYSTM1 ZNF706 VPS29 ARF1 AGO2 RAB7A TPRG1L PGM1 DENND4A DHX36 ACTR1A UBQLN4 GANAB CPNE3 AIMP1 DAGLB WARS1 NME1-NME2 GPRC5A NAPG SNX5 ENO1 NEU1 NAA10 SYNE1 RPS10 TUBB6 PTPRS BLTP3A EHD4 PRDX2 RARS1 CUL4A PKP2 RAB14 REPS1 NHERF1 SEC24C LEPROTL1 TKT ARRDC1 EIF4G1 ESYT1 H2AC4 PIK3C2A CDC50A CUL3 CLTA PPM1H C8orf33 COPS5 YIPF6 RALA PARVA RPL36 USP16 CPS1 DPYSL2 RPS2 MAPK1 PKP3 PSMC2 AP4S1 GEMIN7 NEMF FAM91A1 PDCD6IP RPS7 USP9X LAPTM4A SEC24B NAA16 SNRPD2 GOLPH3 RAB43 CPNE2 RPL19 EDF1 ATP6V0D1 DDX6 ARHGEF28 LSR ABCG2 ITGB5 ATIC PLCB3 RPS29 COPG1 ATP1B1 PHGDH VAMP2 PKN2 GDI2 AP2B1 CHMP4B HOMER3 PTPRF IGF2BP3 RPL7A TUFM CCNB1 ALPP EEF1B2 AFG2A TXNDC9 NEDD1 DLAT TPD52L1 SLC39A1 SCAMP3 RAB8A ALDH16A1 STX17 ECPAS IST1 KRT18 ANAPC5 YWHAH STXBP1 SLC19A1 STOM ARFGEF1 AP2A2 ACTR1B NCSTN ATP6V1G1 HEXB AKAP13 BTF3 PFKL VAC14 SLC16A3 CDC42 PSMB5 PTTG1IP HK2 PSMC5 EIF5 GOLM1 DNAJB4 UGDH IVNS1ABP STX8 PCDH17 PAICS TMEM63A PGAM1 DNAJB1 MDH1 CDK2 VDAC2 TMEM106B FIG4 WRNIP1 PFKM PABPC4 RANBP9 RPL29 F11R RUFY2 RPN1 VPS33B FLOT2 RAB1A TRIM3 PFKP EIF2B4 NAA15 LDHA SLC30A7 RPL10 UGP2 YBX3 SPRY4 CHORDC1 GNPNAT1 CLCN7 ITGB1 RUFY1 USP15 NCKAP1 CTPS1 YWHAB JUP NDC80 PRPS1 SPNS1 SYNJ1 EHD2 SCRIB SLC1A4 AARS1 DNM2 FKBP1A PPT1 NMT1 PLSCR1 NPC1 LRATD2 LSM14A DYNC1LI2 NLE1 SNAPIN RPS6 RPL21 FOLR1 PAAF1 VTA1 GDAP2 OSBPL9 HARS1 FNBP1 L1CAM CARS1 IPO4 TPBG ICAM1 CSNK1A1 SLC35F6 OGT RHOC YIPF5 RPS3 RPS20 RHOB RAB3GAP1 SHC1 RPS27A RPS6KA3 SLK HINT3 STAT1 EIF3E B2M ABCC5 LEPROT TBC1D5 RALB EIF2B1 LANCL1 URI1 IPO5 CTSD PRMT1 FYN RAB21 RPLP0 ST13 TSPAN31 NUMB DHX15 PSMD3 BAG6 PCBP2 DPP9 IQGAP1 ADAM9 TFG RAB3GAP2 RPS19 PSMD12 MCM4 CCT6A VARS1 CCT7 STUB1 DUSP12 ERGIC1 RPL14 AP2A1 CD63 CSNK2B FER TUBA1B DCTN4 SWAP70 GLG1 PIP4P1 PSMD13 TARS1 ARFIP2 RUSC1 IPO7 TOLLIP APOL2 GOLGA7 RUSC2 TMED10 GNE RPL22 DAP NRAS RPL37A MARCKSL1 CTSB ATP2B4 RPL30 ANXA6 EEF1A1 RAB1B SPAG5 G6PD TRAPPC10 MOV10 PLOD2 VLDLR GNAQ RTCB PPIB PLBD2 LAMTOR1 RPLP1 BLOC1S4 DENND4C AP4B1 CAST KNTC1 USP43 OTUD6B BAIAP2L1 GBF1 KIAA0930 NOTCH2 RPS8 RPL23A SLC27A2 HSPA5 MAP4 FERMT2 EFTUD2 ADAM15 EIF3G NACA OCRL PPP1CB GFPT1 PAPSS2 PDAP1 RPL27A PSMD6 PSME1 H4C1 NAGPA EIF2S2 SEC13 SRPK1 NAA25 METAP2 PLPP3 ANAPC1 SLC46A1 ANAPC7 H2BC18 GNB2 FMNL1 CD9 RPL38 RTN4RL2 MTREX B4GALT5 UBE2N CYRIB HSPA1B NEDD4 PARD3 KLHL13 FSCN1 ACADVL CTSA PRKD2 AP1G2 EIF3A COPS4 GALNT6 ATP6V1B2 VAT1 CAP1 GNAS HLA-A ARF5 NAP1L4 PSAP TPD52L2 DHX9 PLXNA1 PLXNB2 RFC4 GPI PTPRJ CDC42BPB ANXA11 TSR3 GPR107 SLC12A4 YARS1 THUMPD1 IGF2BP1 RPL11 CLTCL1 ARCN1 CHMP2A EIF5A ROCK2 GYG1 DNAJC8 VPS26A GYS1 PICALM RPL28 NAA50 ATP1B3 TSPAN3 AGL EIF3H RPL35 SLC38A1 PRPSAP1 GAPVD1 DIP2B VPS35 GFPT2 STX12 KCMF1 LARS1 DDR1 TAOK3 RPL9 LLGL2 CLIC1 CLCN3 ABCE1 HNRNPA2B1 WDR11 SLC30A1 ZWILCH PSMA5 ADAM10 TSPAN13 GAA AP1S2 ANKRD27 CTTN PSMD4 CCT4 MPP7 SMC4 ACSL3 STK10 SEC22B RUVBL2 SNX17 GEMIN8 DAG1 YWHAG ATXN10 WWP2 LMAN2 RPS16 SLC35B2 ARMC8 SDCBP MCM2 TMEM87A ITGA1 TNPO1 CPT1A ACTG1 PSMA1 CSRP1 SLC38A7 ADRM1 PITHD1 IGF1R ADGRG2 CRIP2 PRKACA LNPEP EIF5B AP3D1 TWF1 CLASP1 TAGLN2 DARS1 GET4 CALU NIBAN2 PHKA2 IGF2R QSOX2 LDLRAP1 USP14 FBXL18 LDHB DNAAF5 NME1 AGFG1 HTATIP2 EIF3F LIFR RAC1 EIF6 KIF13A ABL2 RFC5 LAMP1 EPS15L1 VANGL1 ARFIP1 PSMD5 PYGB GGA2 RPS18 PPP5C RHOF AP3B1 FMNL2 CD81 WASHC5 PDCD6 CTSZ GRIPAP1 PSMA4 HDLBP ITGA2 AXL FNBP1L RPA1 COPB1 INF2 ATP6V0A1 DDR2 USP7 CPD TNK2 SERBP1 LRP10 DIAPH1 CAD COPS8 RNF149 EEF1G GOSR1 PI4K2B RAB5C SMC2 TTI1 ARL8B GEMIN4 DDX17 TTYH3 RABGEF1 SNRPB FKBP4 TSR1 NDFIP2 CALR PYCR3 RPS26 PLCD3 PTPN11 AFTPH ZNF622 PPP6R1 EIF3K TARBP1 RAB4A ATP2C1 CYFIP1 TUBB4B PRKCD ITGA5 TM9SF3 DYNC1I2 ITCH UBQLN1 LYN RPL32 SPHK1 PRMT5 RPS13 SLC2A3 PPP2R1A NCAPH TM9SF2 SNAP23 STX7 SQSTM1 MVP ITGAV STAMBPL1 SNX6 LMNA ITGA6 PTGFRN MME WDR77 RAB6A TBC1D23 RABAC1 C5orf15 PACC1 DDX19A EZR VAMP4 MCM5 CPNE8 DNAAF10 NECTIN2 EIF3M HEXA TOM1 RAB32 RPL13 PARP4 KIAA2013 PPP1R3D RPS15 TRIP10 AP4E1 PTP4A2 UBE2M LARP1 RPS21 YWHAQ CAVIN1 PSMA2 LYPD3 PSMC1 IMPDH1 WDR26 POR GAPDH AGTRAP RPL24 DSTN YWHAE ATP2B1 NCAPD2 ELP3 POLR2B TNFRSF10B GNA13 DNAJC6 DRG1 FEN1 VASN PABPC1 ZDHHC5 DMD NHERF2 SCARB2 RPL31 SLC3A2 LTV1 HSP90AA1 PTPN23 GSPT1 PDCD4 HSPA6 PELP1 CD109 M6PR GAK AP1S1 FAU CDK1 MET CMIP IRS2 SNX4 RPSA PTPN9 EDIL3 CLIP1 VPS45 CSDE1 ANAPC10 PSMG2 EGFR TM9SF4 MYOF RABGAP1 GTPBP1 HSPB1 POLA1 LUC7L2 STXBP3 PSMD2 SEC23B FASN STX6 CAPZA1 PHKG2 MAP7D1 CBS CACYBP WASF2 STXBP2 VAMP8 CCT8 SNX2 ALDH3B1 NPC2 RAP2B PCDH7 IPO9 CD47 CD46 GNG12 SERPINH1 RPS27 BIN1 NANS ARL6IP1 NBR1 ZYX HLA-C PSMA7 PSMD14 COPB2 HNRNPK MYL3 RAB4B PSMD11 TUBB CCT5 AP4M1 EIF3D RPL15 NMD3 SUB1 SYNGR3 SNRPD3 RNF13 UNC45A PODXL SERINC1 RPL17 RPL10A CLTC RPLP2 RPS4X SEC23A MAP7 NUCLEOLIN RAB13 ANAPC4 NCOA4 LTN1 CCT3 SEC24A SYNCRIP SNX27 EPHB4 RAN RPL4 TGFBR1 CCDC6 CD320 CDC16 SLC39A14 SEC24D RPL7 IGF2BP2 MARCKS TRAPPC3 LRRC47 TXNL1 RPL6 NOB1 ROR1 PCYT1A ZSWIM8 RPS28 ACSL4 CTNND1 FTH1 SKIC3 HSPA8 F8A1 LAMP2 SRGAP2 GTPBP4 FAM3C MID1 TMED9 PIP4K2A NUDC RPL36A PYGL NAP1L1 MFSD1 TNFAIP2 DENR SLC29A1 LRRC57 BZW1 CTNNA1 SYPL1 KIRREL1 EIF2D ANKZF1 SMN1 ANXA2 RANGAP1 PTP4A1 ZC3HAV1 POLD1 DDX1 KARS1 COPS3 RPS23 AFG2B OSBPL11 PPFIBP1 RHOA CSE1L PSMC4 NUP155 ZNRD2 EEF1D LGR4 TCF25 EPHA2 SEC23IP VPS26B CXADR ELP2 IGSF3 RAB23 ASS1 ARHGEF2 DCTN1 EIF1AX ACAP2 EIF3I KEAP1 RIOK2 TFRC TOMM34 SYNGR2 STBD1 MARVELD1 GART EIF4G2 RPS14 H3C1 GNS KPNA2 ABCF2 PI4K2A LMBRD2 BMPR1A RAB12 IMPDH2 SEC31A KIF5B VCL SLC43A3 BROX PRKAA1 NECAP1 ROCK1 ARFGEF2 ATP9A PSMD7 BUB3 RAB34 RPS5 SCARB1 RAB18 BLOC1S5 SNX9 BACE2 EIF3L OLA1 MRC2 NAPA RBBP4 TMBIM1 NUP188 XRCC6 FARSB ITGA3 PIK3R4 KIDINS220 PHKB MPZL1 SORT1 RCN1 CSNK2A2 FERMT1 NDFIP1 MAPRE1 STIP1 SLC12A2 PDIA4 PPP1R3C BYSL MELTF ITFG1 TPP2 DYNC1LI1 RIOK1 SLC4A2 AP3M1 AHCY PSMC3 CD70 MAP3K21 RPTOR AP1G1 SLC1A5 ARF4 CD55 SURF4 AP3S1 RPAP3 NT5E VIPAS39 TRAPPC9 KLHL12 GSK3B RAB35 RAD23B PACSIN2 PDHA1 EIF4B TRAPPC5 CCT2 EIF3J PSMB3 EEF2 OSBP DTNBP1 RTN4 TRIM47 PRSS56 EHD1 DNAJC21 CTSL MTOR TM7SF3 SEMA4B VAMP7 AMPD2 ZC3H15 ABCF1 TMED1 MCM7 AP2M1 ABI1 TPD52 VAMP3 USP8 TRAPPC13 LDLR COPZ1 ROR2 TRAPPC11 SLC44A2 SH3GLB1 FARSA SND1 IL6ST RPS25 RPS9 PCBP1 GNAI3 TLN1 NHSL3 MAP4K4 ATL3 AP1M1 SNX30 RPL18 RAB9A IFRD2 PDIA3 EIF2B5 MAPK3 PLS3 IGSF8 COPA OASL HSP90AB1 TMEM237 STX4 UPP1 EIF4A3 PLA2G4A VTI1B KPNA1 EIF2S3 SNX1 ANTXR1 CAPZB PDHB ATP11C MTHFD1 RPS24 PIK3C2B SNAP29 LSS VPS4B CLN3 UPF1 AAK1 DNAJC7 TSG101 CDC37 CLTB XRCC5 VTI1A EPM2A TTN ERP44 VDAC1 PLEKHH3 TMEM165 SLC7A5 TAOK1 MIF RACK1 PNO1 STX10 TMEM63B PLIN3 SPART UBE2V1 GNB1 ANXA4 TRIM25 DNPEP NPLOC4 SLC11A2 BST2 ALDOA FAM120A UBE3A ANXA5 RPS3A BAIAP2 ATP11A TRAPPC12 ITGA11 GNA11 SH3GL1 BLOC1S2 RAB5A CUL1 SLC7A1 YES1 IFITM3 PRMT3 PSMB7 ATP13A3 RIOK3 PPAT DDX20 PUM1 FAM234B C17orf75 PSMD1 UBE2V2 HGS RUVBL1 PHKA1 TJP2 RPL34 PEG10 EIF2S1 CSNK2A1 DNAJA1 PLD1 CAVIN3 RPL13A AHCYL1 MCM3 BAG2 BUD31 WBP2 ATG9A RAP1B MAN2A1 EIF2AK2 KLC2 AAAS PRPS2 GNAI1 OSBPL10 ATP2A2 EIF3B PSMA3 PSME4 VCPIP1 PSEN1 MCAM EEF1E1 EBF2 PRDX1 ILK COPG2 EPRS1 PDCD10 PALM TGOLN2 TEPSIN RPL23 DDB1 CCDC50 ATP6V0A2 HSPH1 PA2G4 YWHAZ MCM6 STX16 PSMD8 MYL12B SNX3 TUT7 PVR CAP2 ATL2 UBE3C DDAH1 ARHGEF10 RBX1 GALNT2 CNNM3 RAB10 EIF3C PRPSAP2 TMEM50A AP2S1 GNAI2 CD151 MYO1C PKM LGALS3BP CDC27 APEX1 DNAJC2 CRYZ SBDS DNASE2 WDR44 KRAS P4HB TRAPPC8 PSMB4 GPS1 GLB1 FKBP3 TELO2 TPI1 ANO6 MYL6 SFN LGALS1 RRM1 CAV1 DSG2 SFT2D2 NPR1 EIF2A GRN PSMA6 SLC2A1 SCAMP4 GBA1 RHOG ZW10 EIF4A1 ACP2 RPL3 WLS TBC1D4 SKIC2 IPO8 RPL18A RPS12 SLC29A2 HSPA4 PSMB1 STRAP PAPSS1 LRRC8A TCP1 DDX3X NSF PTMA LMAN1 RANBP10 HSP90B1 SLC35A2 CROCC KPNB1 ATP6V1C1 MYH9 PRKAR1A PPP2R2A

Column: supp_E15-04-0245v1_mc-E15-04-0245-s02.xlsx-remove_Mito_contam-Gene_names; supp_E15-04-0245v1_mc-E15-04-0245-s02.xlsx-inverting-Gene_names
Caption: Supplemental Materials
Genes (1346): ABCE1 ARHGAP17 SNRPB RHOG RPS8 SMC2 FER SEC16A PTPN11 NEU1 TUBB6 GLB1 VPS26A ALDH16A1 PSMB4 RPL32 RPS2 NUP155 CDC37 CXADR RANBP10 SQSTM1 MARVELD1 ATIC RALB PAICS SCRIB PGAM1 PLSCR1 PLA2G4A ARHGAP1 UBE2M STX12 NUMB FBXL18 DNAJC8 STX17 RAB8A SCAMP1 RPS25 PDCD4 ARHGEF10 PLS3 TPD52 RTN4RL2 LEPROTL1 TAOK1 NIBAN1 TUBA1B VCP DDR1 TEPSIN MME PPFIBP1 ARF1 MELTF RPL18A PTPRJ RPL26 PLXNB2 CDC27 ALDOA RPL23 NCSTN ATP6V0A2 XRCC5 ARFIP1 FTH1 TPD52L2 PKP2 GNE DDX1 RPL21 LMAN1 CUL3 RUSC2 VCL CD44 RPL27A COPS5 TAOK3 ANAPC10 NANS PHKG2 ACSL3 PABPC1 PTP4A2 ITGB1 IGF2BP1 MCAM TPP2 STAMBPL1 ATP1B3 YWHAG RAB4A RBX1 TTN VANGL1 STX16 RANBP9 CTNNA1 PSMD7 DNAJC13 ARFGAP1 IMPDH1 USP15 LRRC8A SCAMP3 KCMF1 GALNT6 NAA15 DIAPH1 PRKAR1A TCEA1 SPRYD7 FEN1 ANXA4 PPT1 GTPBP4 BLOC1S3 MYL3 LRRC40 FKBP4 RPL30 CNP RPS29 STK26 DPP9 ZC3HAV1 SEC31A CPT1A ANXA1 GPRC5A GOLM1 HTATIP2 KIRREL1 DDX19A DNAJC7 CLCN7 OLA1 IRS2 EEF1A1 VAMP2 TRIP10 RPL9 EIF4A1 RPL35A BLOC1S2 CTSB GRN HPD AP1S2 APEX1 STXBP3 DCTN1 SLC4A2 PHKB RTCB SWAP70 TBC1D5 SERPINH1 SPRY4 COPS3 MTREX RPS16 RPL6 RPL24 AP3S2 COPB2 TMED9 CCDC6 RAB1A LANCL1 PSMA5 PAAF1 TM9SF4 PPP5C PLBD2 ABCC5 RAB14 PAPSS1 SND1 CBS UPP1 PSEN1 UNC45A PSMG2 NRAS LARS1 CLCN3 IGSF3 ELP1 POLA1 YBX3 NAPA STRAP PFKL HSP90AA1 PNO1 SKIC2 PPP1R3C DLG1 ATP11C BYSL COPZ1 VTI1B SYNGR2 MVP GSPT1 MYL12B PSMB1 GGA2 DLAT TMEM50A ASS1 EIF6 VAMP8 FERMT2 RAB12 SEMA4B RAB3GAP1 DSTN NCAPD2 MAP3K21 H4C1 CHMP4B LASP1 L1CAM RAP1A IGSF8 CPD SNRPD3 PRRC1 G6PD RPL31 SLC1A4 RPL3 CCT7 EEF1D RUFY2 NHERF1 EIF4G2 USP16 CD63 EIF4A3 PALM SURF4 SNX2 SLC46A1 RFC5 MTMR9 LAMP2 PRMT3 TCF25 NDC80 PODXL VPS45 GANAB ARRDC1 LMAN2 TRAPPC9 ITCH NPLOC4 TMED1 TJP2 PSMC4 AP1G2 BAG3 SNAPIN UBE2N SLCO4A1 PEBP1 RPS6KA3 MTOR MAGOHB SLC7A1 ANO6 RAB6A FMNL1 C17orf75 PKN2 CAVIN3 CLINT1 EIF2B5 RAP2B EEF1E1 PRKCD RPS3A TRAPPC10 PRPSAP2 ATP6V0A1 NCAPG ITGB5 UBQLN1 GNB4 HSP90AB1 CAVIN1 CCDC124 AP3B1 UGDH EIF3L LRP10 CMIP RAB43 ANXA11 CHORDC1 ATL3 NAA10 YIPF5 TRIM3 SYNRG NAA16 ARHGEF28 MYO5A URI1 CHMP2A UBQLN4 AGO2 MAN2A1 RUFY1 EPS15L1 PHKA1 C8orf33 DARS1 SEC23B CARS1 RPL27 SNX30 SEC24D EIF1AX GYS1 B4GALT1 CACYBP BUB3 HMGB1 CAV1 MYO1C PRKD3 RPS24 RPL18 CTNND1 NPC2 ABCG2 HIP1R RHOA F11R BMPR1A GEMIN4 WARS1 HSPA5 MRC2 RPL12 SLC20A1 CTPS1 MPZL1 PLXNA1 HARS1 USP43 EFTUD2 TFG CTTN KLC2 HLA-A PLPP3 LSM14A PELP1 SLC1A5 YARS1 IPO7 IGF2BP3 SLC2A1 PPM1H TRAPPC11 FARSB VDAC1 CAST SNRNP70 RAP1B PDHB EIF2S1 IPO9 UBE2V1 NHERF2 ACP2 PCDH17 YIPF6 PYGL PPP6R1 LAPTM4A METAP2 NDFIP2 SLC38A2 LRRC47 NUP160 DDX3X HSPH1 GAA FASN CCT8 PABPC4 SEC23IP IST1 PSMD2 ZDHHC20 EIF3M ATP6V1C1 PSMD8 CD151 FYN ATG9A NBR1 CD46 PPP2R2A AAAS KARS1 DNPEP TMBIM1 TUBB4B ANKZF1 PLP2 ADRM1 ZWILCH ATP1B1 PDAP1 POLR2B LARP1 CROCC CSRP1 RPS13 RPS12 SH3GLB1 ABI1 CLTC ARL6IP1 PSMD1 RPL7A VASN RAB35 LDLRAP1 CD81 UCHL5 PDCD10 GPR107 AP1M1 DNAAF5 AXL RAB32 LMNA CAND1 VTI1A RIOK1 PARD3 SCYL2 PRSS56 PACSIN3 RPS4X MFSD1 IFITM3 ITGA2 RAN DCTN4 DYNC1LI1 STAT3 GNG12 AKAP13 DYNC1I2 ZNRF2 IFRD2 LGALS3BP ATP6V1A PI4K2A HGS TMEM131L ATP6V0D1 RPL22 ACTG1 ATP6V1B2 SNX1 LRP8 PSMD11 EEF1B2 GNB2 SLC30A1 RPS27 BLOC1S5 ICAM1 NME1 PSMA7 SLC29A2 VPS4B PSMB3 SFN NOB1 ARFIP2 SFT2D2 ARCN1 PCDH7 AP1AR VARS1 GTPBP1 ERP44 PRPS2 CAP1 PA2G4 EIF3I SLC39A1 NAGPA MTHFD1 HSPA1B PTPN23 AFG2B NAP1L4 PACC1 ALPP RPL37A ROCK2 AARS1 PRKAA1 ATXN10 NDFIP1 PI4K2B FNBP1 VDAC2 KPNA2 OASL BST2 PSME2 AFG2A SCARB1 RPS3 SCAMP2 CLIC1 TM7SF3 WWP2 RUVBL2 CRIM1 RABGEF1 TELO2 ANAPC1 ANAPC4 PTPRF TBC1D4 RUSC1 CRYZ KIF5B FAM91A1 ARFGEF1 ITGA6 EPM2A SDCBP NCOA4 TM9SF2 LGR4 SHC1 YWHAB SYNCRIP MOV10 ARFGEF2 NME1-NME2 WLS EEF2 AGTRAP NCKAP1 SNX9 HSPB1 LUC7L2 ADAM9 PITHD1 GBF1 AGL CAP2 RAB34 NT5E AIMP2 AHCY GFPT1 ESYT1 ROR2 CSNK2A1 DNAJC2 BZW1 SLC16A1 PPAT ECPAS NAPG DCTN2 FARSA SLC16A3 GOLPH3 OSBPL10 VAC14 LDHA RAB21 RRM1 CFL1 TSPAN3 ACTR1B EHD4 PLD1 HOMER3 AP4E1 VPS4A RPL8 RBBP4 GYG1 AP3S1 RAB1B THUMPD1 GFPT2 SNX17 ACSL4 RPS5 RDX SEC23A PTTG1IP AP3D1 CSNK2B F8A1 FKBP3 DDX17 PSMA6 PYM1 CALR STX6 PIK3C2A RPSA TPI1 ABCF1 PATL1 EZR INF2 PKP3 LMBRD2 RAD23B RPL4 LDLR YWHAZ EIF5B SNX3 RPS11 LSS PCBP2 GEMIN8 PAPSS2 ANKRD27 BSG DHX15 SORT1 ANAPC7 RABGAP1 PSMC2 BIN1 ZNRD2 ATP2C1 RAB23 DPYSL2 PRKAR2A RPL10A FOLR1 NMT1 VAMP7 HIP1 ACTB SNX4 RPL10 PHGDH DSG2 CPNE3 IPO5 UBE3A PTGFRN STUB1 NCAPH EPHA2 CCT3 PIP4K2A TOLLIP GDAP2 ATP13A3 DAG1 RANGAP1 TPD52L1 RAB3GAP2 ALDH3B1 PSMB6 SLC35A2 PRMT1 EEFSEC FLOT1 ITM2B NUCLEOLIN ANTXR1 DNAJA2 DNASE2 CD9 RPL14 CSNK1A1 HEXB FSCN1 RPL15 PRKD2 SLC44A2 RARS1 TLN1 HSPD1 PRDX1 TRAPPC12 EIF2S3 EDIL3 CTSL RNF13 UGP2 GPI CAPZB TXNDC9 AP1S1 PKM BORCS6 CDC16 CCT6A TBC1D23 MYO1B COPS4 ARF5 ZYX GNA13 VAV2 ITGA11 TGFBR1 PDIA4 CCT4 HSPA4 RAB5A EIF3C CDC42BPB PSMD3 ABL2 ARMC8 RPS15 AGFG1 PPP1CA PLCB3 ITGA5 WBP2 PYCR3 FLNA SLC39A14 NECAP1 CDC23 WDR77 DHX9 FMNL2 KNTC1 TUBB ROCK1 TRAPPC13 PRMT5 RPS21 GET4 VIPAS39 PSMD5 TRIM25 MSN CYRIB CTSA SNX5 PRKACA STXBP2 PSMC6 BAG6 CDK1 KLC1 RPS15A UBE3C GNAI1 RCN1 NEDD4 BTF3 PSMD12 EPHB4 RFC4 TMEM87A KLHL13 DNM2 SEC22B SNX6 RAB4B RPL13A TARS1 SYNGR3 VAT1 USP9X CYSTM1 EIF3J UBE2V2 PSMD6 GNAI2 RPS14 CUL4A PFKM ILK SRPK1 AP2A1 EIF2S2 RPLP1 AP3M1 RPS26 DNAJA1 SPAG5 NEDD1 AFTPH EGFR LRRC57 RPLP0 CCDC50 EIF4G1 RAB13 PARVA BUD31 GART FIG4 STX4 RAB7A CPNE8 CALU ELP2 RPL34 KPNB1 PSMG1 CD320 GOSR1 BLOC1S1 JAK1 ATP2B4 NIBAN2 GNAQ RPL11 RPL13 TSR1 PRDX2 MAP7 DHX36 SNX27 RALA B2M RHOB YWHAE CD55 CDK2 ATP6V1G1 GEMIN7 NACA DUSP12 VCPIP1 COPG1 MAP4K4 SLC38A1 STOM NAA50 CSNK2A2 WDR44 USP7 SBDS TFRC MAPK1 DNAJB1 MKLN1 REPS1 RPL28 ARL8B PSMA3 ATP11A DENR GPS1 RIOK3 COPG2 STX10 DIP2B GEMIN5 CAD SKIC3 STAT1 PUM1 TMEM165 RNF149 CCT5 PIK3R4 APOL2 VAMP4 BLTP3A FKBP1A FAU PDCD6 MYOF HFE GLG1 PCBP1 RCC2 EHD2 SLK AP1G1 DNAJC21 PDCD6IP CD109 WRNIP1 RPL19 KIF13A SLC29A1 HINT3 HSPA6 SLC35B2 EIF2D TSPAN31 ATP9A PARP4 MAPK3 PSMB9 MDH1 PPP2R1A PTP4A1 MID1 RAC1 LLGL2 KRT18 PPP1CC NAP1L1 SH3PXD2A BASP1 DMD AP4S1 DRG1 PRDX6 PSMD14 PLEKHH3 PSMD13 AP4M1 EIF4B CSDE1 BAIAP2L1 VPS33B TMEM63A VAMP3 NPR1 RPL29 PDIA3 PICALM TKT SLC27A2 PSMB5 SLC3A2 ST13 SYPL1 TNFRSF10B EIF3D CUL1 BROX EBF2 GGA1 COPA CCNB1 RRAS2 AP1B1 HSP90B1 GNAI3 TTYH3 GBA1 CLN3 FAM120A KPNA1 KIDINS220 ACADVL GEMIN2 CTSD ILF3 RPS20 UPF1 ZNF622 NAA25 IPO8 SRGAP2 OSBPL9 SLC30A7 HEXA MAP4 FNBP1L CRIP2 SEC24B MARCKS SUB1 TOM1 RHOC TRAPPC8 RPS18 EPRS1 LTV1 SLC43A3 MAP7D1 AP2S1 TAGLN2 ADAM15 VTA1 HPS6 NUP188 NOTCH2 RPS9 ACAP2 CAPZA1 EPB41L2 POLD1 PSME4 TUFM TSR3 TXNL1 PTPRS VPS29 GRIPAP1 LSR RPS7 ENO1 SERINC1 BAIAP2 YBX1 PRPS1 TRIM47 PHKA2 PGK1 TNPO1 FLOT2 NARS1 TARBP1 KIAA0930 DTNBP1 TMEM63B SNAP23 RPAP3 RAB2A AHCYL1 OCRL LIFR MYH9 LTN1 DDX6 LRATD2 MIF MYH14 WDR26 TMED10 RPS19 PSMA1 VPS26B SLC38A7 EDF1 FAM3C DNAJC6 PPIA HSPA8 GNAS WDR11 PPP1R3D JUP EIF2AK2 ACLY ANXA5 IMPDH2 IGF2BP2 AP2B1 YES1 NUDC SPART SEC24C GNA11 IGF2R DENND4C TRAPPC3 DDB1 AVL9 CYFIP1 USP8 AAK1 SH3GL1 ATL2 STX8 DENND4A SERBP1 ITGA1 AIMP1 CLTB RPL7 SCARB2 ADGRG2 RPL36 LNPEP TMF1 ZW10 ZNF706 ERGIC1 AP2A2 RUVBL1 SNRPF EIF3A RPS17 PSAP OSBPL11 GNPNAT1 RPN1 SLC7A5 ZDHHC5 IPO4 CLASP1 SYNJ1 POR PYGB EEF1G RPTOR IARS1 PSMD4 DNM1L TMEM237 RPS27A PSMB2 MYL6 ATP1A1 LAMTOR1 NMD3 EML4 ITFG1 ABCF2 TGOLN2 ITGAV ANAPC5 SCAMP4 GAPVD1 TUT7 STXBP1 EIF3B PSMC5 PLD3 RAB11B GSK3B ZSWIM8 STK10 OSBP PPP1CB FERMT1 PTPN9 MYADM CSE1L AP4B1 ATP2A2 IQGAP1 GAK KRAS CNNM3 TRAPPC5 KLC4 TTI1 OGT YWHAQ RAB5B MTMR6 PRPSAP1 DDX20 NAMPT PEG10 YWHAH RPL38 GNB1 TNK2 HEATR5B ARHGEF2 H2BC18 DAGLB SNRPD2 ZC3H15 MARCKSL1 PACSIN2 SPHK1 DAP SPECC1 PCYT1A CCN1 BLOC1S4 DNAJB4 RAB10 PTMA P4HB CTSZ BAG2 IL6ST DNAAF10 SMN1 ROR1 NPTN RPL17 CDC42 TNFAIP2 RAB9A SEC13 KLHL12 VPS35 TMEM106B STX7 AP2M1 CLTA IGF1R PSEN2 TCP1 SF3B3 KEAP1 RTN4 KIAA2013 CUX1 MPP7 LGALS1 CCT2 EIF3K EIF2A TRIM27 LYPD3 TM9SF3 SLC35F6 GOLGA7 RACK1 ANXA2 HLA-C PGM1 CD47 SNAP29 TMEM179B PLCD3 LIN7C ANXA6 SLC2A3 NPC1 DDR2 RAB5C C5orf15 RPS10 PSMA2 GDI2 EIF3E PSMC1 NLE1 CDC50A LDHB LAMP1 CLTCL1 COPB1 RPL23A NEMF ATP2B1 CPS1 B4GALT5 OTUD6B PIK3C2B RPL5 PSMA4 EIF5A SMC4 EIF2B4 FAM234B GNL1 NECTIN2 TPRG1L QSOX2 CDC123 IVNS1ABP PSMB7 SLC12A4 RPA1 RAB18 H2AC4 LYN SLC12A2 COPS8 ELP3 TSG101 POLR2E EIF2B2 EIF2B1 UBR4 PVR RIOK2 PPIB LEPROT EIF3G BACE2 SEC24A GNS SLC19A1 TOMM34 TWF1 DYNC1LI2 MYO1E USP14 PDHA1 EIF5 H3C1 RHOF BCAM MAPRE1 SUMO3 ADAM10 RPL36A GALNT2 PLIN3 MET RPLP2 PFKP SYNE1 PSME1 RPS6 AMPD2 STBD1 RPS28 HK2 CD70 ITGA3 PLOD2 NSF WASF2 EIF3F PSMC3 STIP1 SLC11A2 RPL35 XRCC6 HDLBP ACTR1A VLDLR M6PR TPBG SPNS1 EHD1 EIF3H ARF4 RPS23 WASHC5 NHSL3 PIP4P1 TSPAN13 GAPDH RABAC1 CPNE2 DDAH1 CLIP1
